Paper: PMC9046402
Gene lists read by software from the paper's tables and supplementary files (Rummagene). Names were converted to human gene symbols, whatever the organism studied; row order is not kept.

Column: 41598_2022_Article_10435.nxml--Modules
Caption: The KEGG enrichment results showed that **2**  Hub genes significantly enriched to lipid metabolism-related GO terms and the KEGG pathway (non-DEs)SOCS4UBE2J1PIK3R3UBE2BCUL1GRAMD1BGRAMD1AHDAC6SLC16A7OSBPL5OSBPL9PLEKHA8NDFIP2KLHL42AKTIPUBE2TUSP15NKD2PCYT1AMTM1FBXW8ITPR1JUNBAXIKBKGRALBNGFRSUCLG2RRM2B
Genes (20): VEGFD, FAM171B, PLCXD2, LCN2, SBSN, ATP8A2, MOXD1, POLQ, PI4K2A, TLR7, PSTPIP2, TMEM215, ID1, SPON1, DMKN, ERH, CIP2A, SLC16A1, SYTL5, IL23R

Column: 41598_2022_Article_10435.nxml--Genes
Genes (29): SUCLG2, NDFIP2, PLEKHA8, JUN, CUL1, NKD2, UBE2J1, IKBKG, PCYT1A, UBE2B, ITPR1, KLHL42, OSBPL5, AKTIP, FBXW8, PIK3R3, NGFR, UBE2T, SLC16A7, MTM1, RALB, OSBPL9, RRM2B, USP15, HDAC6, GRAMD1A, SOCS4, BAX, GRAMD1B

Column: 41598_2022_10435_MOESM4_ESM.xlsx-DEs-Unnamed_2
Caption: intersection was taken with the 915 DEs screened from the transcriptome data (Supplementary Table **3**)  Supplementary Table 3
Genes (887): RCBTB1, FABP3, YPEL2, ASPM, PTGR1, MGST1, HS3ST5, DKK1, PON3, SLC6A14, VEGFD, APELA, STON2, TMPRSS11F, SBSN, POLA1, RFX8, NHSL2, ELMOD1, FBLN5, FCRLB, BNC1, SH3BGR, NPTXR, PKD2L1, ENC1, SHOC1, RASSF3, RALYL, KCNMA1, OMD, MAGI1, ACTG2, CAMK2N1, DEPDC1B, FABP7, CCNB3, GADD45G, TMOD4, CDKN1A, DYNC1I1, NMT2, MMP16, XPOT, ABCA13, PTPRT, ARID3C, OTOF, SMARCD3, CCN2, RASL11B, MYOM1, GABARAPL1, GNAI2, RACGAP1, MME, MYB, ABCB4, IL34, KCNH2, PDLIM1, CLXN, KLF5, TSPEAR, TMT1A, MICALL2, NUP43, KIF4A, TMEM215, MMS22L, MCM6, KIF23, PI4K2A, RETREG1, MAL, ANKRD1, FBXL13, GLCE, PKDCC, NCKAP5, CPO, PLCXD2, RIPPLY3, KIF19, S100A4, GLUL, DSE, SLC6A6, DACT2, ANKS1B, HOGA1, CCDC80, GLT8D2, RASGEF1B, POLQ, CTSH, BUB1, COL26A1, SLC45A1, SYTL5, CCNE2, RNASE1, VOPP1, SVOPL, KCNK17, MAP1LC3C, DDAH2, ALDH8A1, TACSTD2, RGL1, KRT14, RBPJ, ADSS1, TRIM55, TNFSF4, CDKN2B, MEGF6, ARHGAP11A, DBNDD1, RASGEF1A, NAGA, ARHGDIB, FLNC, RPRM, CTSK, PADI1, ATRNL1, CALCB, GPR137B, TOM1L1, RBFOX3, SLC9A7, CLDN7, SYT4, NT5DC1, SMC4, S100Z, ZFYVE28, ADIPOR2, MED12L, PRIM1, HCRTR2, ADIRF, NRGN, OLFML2A, COLGALT2, MYLK, VIL1, MS4A8, UNC5D, MMP3, DBN1, CDIP1, VRK1, ANKRD29, MEGF11, NCAM1, ERP27, TNIP1, LAPTM4B, DLGAP5, PRR11, LRPAP1, KHDRBS3, H2BC15, LRGUK, MAN1C1, MDGA1, ACADSB, ID2, CENPE, AP1S2, DFFA, TRIM63, RAB43, SPATA18, NDC1, DHRS9, STMN4, NDC80, TOP2A, DPH5, SYT2, PDE4B, HS6ST3, ELN, GOLIM4, CTNNA2, SLC9A9, APOL3, SLC67A1, GSTM1, H2BC18, TRAF1, PCBP4, NLRP3, ART4, GALNT7, PSAT1, SLC3A2, RNF212B, EIF4EBP1, ST14, LMX1A, CHRM3, LCN2, RNF180, TAFA1, LMAN1L, H2AZ1, ATP9A, GPT2, ELOVL4, ZGRF1, WDHD1, TPRG1, SERPINE1, ID1, FOS, LRRIQ1, NUP54, RNF150, PREX2, KCNQ5, CD151, GPR176, CPED1, ERO1B, PDE5A, PIK3AP1, RNF128, LRRIQ3, PCDH17, KLK13, KCNJ13, PRLR, DOK6, CLDN3, ZNF704, TGFBI, CFAP206, MEX3D, TRPC5, GPX3, TNNC2, CYP3A4, CPPED1, RADIL, PTPRN, EFHC2, ELL2, BMAL2, EPCAM, FN1, FAT2, FAT4, PDK4, YPEL1, ST3GAL6, BCL11B, WFDC1, SPSB4, SGO1, MDM2, PRXL2A, SMAD6, TAX1BP3, CKAP2, PTPN18, TSGA13, WDR72, SNX20, IGFL1, PITX1, MCTP2, HID1, ART3, DGKI, SPINK5, CMTM5, DCBLD2, OPRD1, MS4A13, TLR7, CDH26, VWC2, CKAP2L, CEP78, TDRD9, CHEK1, SRRM4, HAT1, COL12A1, DMKN, HTR6, H2AC20, MIS18BP1, TBX18, MREG, SLC25A21, CYP27A1, NTRK2, SACK1G, RHPN2, PLK4, GRIA3, WNT6, PORCN, TSPAN13, SCD, DEPDC1, TMPRSS13, PKP1, MEOX2, FGF2, H1-4, DNAJC6, ATP6V0A4, S100A8, PRR7, PDGFD, TCF7L1, IMMP2L, PDE2A, ARHGEF10L, SPINK6, EPAS1, IGSF11, BCL2L15, PTPRCAP, EEF2K, TMEM132A, GLIPR1L1, KNTC1, HFE, PKHD1L1, NCAPG, BRIP1, SPARCL1, TGM3, FSTL5, AK8, EPYC, CLIC5, TIAM1, CD46, BBOX1, H2BC3, ANKRD33B, NKAIN2, SLC16A12, PDE6A, TTK, PPFIA2, DDIT4L, MBP, PEPD, TNFRSF17, KNSTRN, DUSP7, HCAR1, PKN1, DOK7, P2RX7, KLC4, NUP35, KIF18A, NOX4, RAPGEFL1, CTHRC1, UNC5B, GNG7, KRT18, P4HA3, SUMF1, SLC43A2, PGBD1, CENPU, CDH3, SNED1, CCDC34, STC2, KCNH7, EDN1, EPHB2, TBCE, S100A7, MEIS2, ATP1B3, FARP1, BANK1, CXCR2, TNFRSF13B, FABP5, PLLP, KRT79, FLT3, NRG1, LAMA4, PACSIN3, ITM2C, CLMP, TGM2, DBNDD2, H2BC5, GADD45B, EPGN, ZAN, AHCYL1, SLC2A12, PCDH19, FABP4, FAM13C, HAPLN4, GK, TIAM2, INHBA, FLRT3, MEF2C, CALML4, WNT10A, GFRA1, IL20RA, ATP6V0D1, CCND3, PTPRJ, GNG2, REPS2, ASPRV1, GIPC2, CMKLR2, RGS7, PRSS23, ZNF383, GBA2, PABPC1L, MAPK4, PPM1E, RNASE2, RDH12, CD48, VASH1, ZBTB7C, TMEM98, GRM7, CA8, CSF1, SACK1A, MROH7, SELENBP1, HK2, STXBP5L, ARHGAP25, KLHL29, HAS3, SCN1A, RHBDL3, DMP1, PFN2, PCSK5, BEND5, NRP1, ARAF, MASTL, ARHGAP42, INSYN1, ANKRD2, AGR3, ATP8A2, ERH, BIN1, PLXDC2, NPY1R, NUGGC, SORCS1, CLDN6, BCAS4, PRKAA2, CYP2C19, HAVCR2, HMMR, DOK5, CATSPER3, CA10, PSPN, CEP95, CCDC196, SCML2, GALNT2, SEMA6A, CYP11A1, TOLLIP, KIF11, WFDC2, TNC, HTATSF1, ZNF365, KLHL20, MND1, NR5A1, COL4A3, FAM174B, SPHKAP, PLA2G4E, HBM, PCNA, KRT80, SLCO1B3, CACNA1B, SLCO1A2, KCNAB2, ITGAV, MAOB, DNAI2, MLLT3, TSPAN5, GCNT3, FMO3, SLC16A1, ALPK2, TMOD2, THEMIS2, LMTK1, SORL1, BCAS1, GUF1, MT2A, MFSD2A, MAST4, SHMT2, IFNLR1, PRKCA, FOXN1, KCNK5, RNASE4, CD99L2, FRMPD4, ITIH5, LIPG, SPRN, NEFH, H2BC11, PALB2, ME3, KLK7, HELLS, TLE6, KCNJ2, NDUFA12, RAD51, WIPI1, G2E3, SLC17A5, MCM8, CAPNS1, DAB1, COL6A1, MEDAG, SDR16C5, PGR, KRT78, CLSPN, IGFBP3, DSG1, MKNK1, ADGRL3, MAPK10, SMARCA1, PPFIBP1, BCAT1, TDRP, SMOC1, NTNG1, NES, WDPCP, CD200R1L, NR3C1, VSTM2L, OCA2, ZBTB46, PTGFR, CENPN, NEURL1, KIAA1549L, FGFR1, GRIP1, CYP27C1, GPR39, TPD52L1, POU2F3, CIMAP2, GSTM3, SLCO4C1, ATP6V1C2, DSG4, CRYBG1, CCDC146, TK1, SMAD9, ENPP2, H1-2, SERPINI1, LIPF, MCM3, CARD19, PBK, RGS22, DNAH8, RDX, KRT19, BGN, KRT85, S100A12, KL, CYP1B1, ANLN, P4HA2, CENPF, NLRP14, CTH, TMEM63C, IL37, L2HGDH, VNN2, PSTPIP2, GLRB, NRP2, ABHD4, SGO2, DSP, HSD3B1, PHGR1, SPON1, MTSS1, ELOVL6, ENDOU, TDRD12, KIF15, CSMD3, PADI3, FAM171B, SCTR, GABRR1, ZNF37A, COL4A4, GSDMA, RPL22L1, CCN3, NUF2, BSPRY, ASNS, MRGPRF, KCNN2, DAPL1, BLM, LDHA, CCDC39, STIL, ICAM1, CCDC83, PXT1, ARHGAP4, KNL1, ARHGAP23, TFEC, NEGR1, PARPBP, CSMD1, CELF4, SYCP1, SPDYA, GSTA2, ID3, H2BC21, GLRA3, GPC6, KRT75, DTL, TEKT3, ADCY5, TMOD1, GMPR, EN2, HS3ST1, PRKG2, DDR2, CHSY3, KIF20B, TLL2, CYP4F2, TMED3, TMEM196, SLC22A3, VILL, MALL, MBOAT1, H2AC11, ARHGEF28, NAV3, HSD17B11, GFRA2, SNTA1, SLC34A2, S100A9, MCTP1, TMEM8B, PIK3C2G, MUC4, CHRDL1, PDE4D, DGKG, AP2S1, NPR2, SLC7A11, CLDN16, UBE2C, IRAK2, PAK5, ECT2, KIAA0040, NOD1, IL18RAP, KPNA7, FAM131B, FAR2, MSRB3, TMEFF2, CES4A, ANO6, AHR, DEGS2, FNDC3B, CDH20, EGFL7, PKIB, CIB2, SLC7A1, SLC9A2, KRT72, TXK, SCG5, SOX15, LYPD6, PTPRR, CA4, DDAH1, HEPH, CADPS2, H2BC26, SLC3A1, CHP1, KRT8, ACKR3, FAM162A, MERTK, GALNT18, HSD17B7, RAB3B, TGM1, BCAM, PRSS35, RTP3, VGLL1, PCP4, GAS2L3, IBSP, DLK2, HMCN2, SPTSSA, RCN1, KCNH1, CACNA1E, CCSER1, RGCC, TNFRSF9, GALNT5, POLE2, HMX1, XPNPEP2, SYT12, SMIM24, EEF1A2, PLAT, KCTD11, HMGCLL1, BAIAP2L2, TGFB2, THEM4, DECR1, CAPN8, NCK2, SEMA4B, ADGRD1, GNB4, GMNN, GDF6, SMURF2, GSG1, TMEM37, SPINK1, RBM20, SNX25, TPM1, PLEKHH1, CGN, LRP3, CNMD, SMS, RHOBTB1, FRMD4B, AMTN, CSTA, TUBA1A, SLC6A5, THRB, PHACTR1, GALNT15, SLC8A3, TACR1, CIP2A, LOXL3, UPK3BL1, GABRA1, RGS20, ITGB3, BRCA1, SLC25A31, SPAG11B, RBMS3, TBC1D4, EPHA5, ADAM12, ACY1, SEMA5A, SMC2, CHPF, WWC1, PLAAT3, BRCA2, CERS3, SH2D4B, ANO4, MCM10, XRCC2, MLIP, NUDT10, RHPN1, FSBP, GNAZ, FCGRT, PKNOX2, TSPAN32, EDA, IL23R, PRDM5, BCO2, MICU3, GPRC5D, NECTIN3, AIG1, GPA33, MOXD1, CXCL14, ICA1, NCCRP1, ZNF697, MYPN, GPC5, RAB3IP, SMOC2, COL11A1, JAM3, GADL1, TLX1, DOCK10, HR, CFAP45, DKK3, CIST1, ORC5, PODXL2, PPA1, HEXB, AQP3, SLC7A5, KANK1, MAMDC2

Column: 41598_2022_10435_MOESM3_ESM.xlsx-violet-Details_of_the_hub_genes_within_the_violet_module_significantly_associated_with_MFP
Caption: 0.74 and yellow (r = 0.75) modules are significantly positively correlated with MFP (Fig. **2**)  Supplementary Table 2
Genes (37): PLEKHM2, NAV2, PHLDB2, CHRND, OSBPL9, ID1, GRPR, EVI5, TESC, LTF, XPC, CAMK2G, MOXD1, MSX2, ZNF385A, LRRC8E, KRT9, TFPI, UGGT2, RPL21, CALM2, CACNB1, TGFB3, GXYLT2, ZNF365, RNF157, VEGFD, RGS14, STX16, ATXN7L1, GPR27, ABHD2, GRAMD1A, TRIM65, PCDHGA5, DCAF13, CAMKV

Column: 41598_2022_10435_MOESM3_ESM.xlsx-yellow-Details_of_the_hub_genes_within_the_yellow_module_significantly_associated_with_MFP
Caption: 0.74 and yellow (r = 0.75) modules are significantly positively correlated with MFP (Fig. **2**)  Supplementary Table 2
Genes (175): MCUR1, ZBTB49, UQCRH, IL4I1, STAT2, ASIC1, ZSCAN26, TYRO3, NFYB, LLPH, PTER, TBC1D9B, SPRY1, NDFIP2, JCHAIN, ATL2, MSRB2, PLEKHA8, RNF224, PI4K2A, LRFN3, SFXN1, INSIG1, KBTBD2, CDS1, NKAP, ZW10, RPL26L1, IKBKG, DACH1, USP27X, TMOD3, FRYL, COLEC10, DCP1B, PGM1, LAMTOR3, ATP8A2, GFOD1, DACT1, GNAT2, FAM221B, CCDC9B, SLC41A2, SLC2A4, LRP1B, SLC43A1, SCAND1, TAOK2, RAD21, UNK, KIAA0319L, PSMD13, PHOX2A, BCO1, PPP1R12A, TAF4, STX12, UBE2J1, KIF26B, SOX17, DNMBP, CPSF2, MYO10, ANAPC7, NAT10, MAGEE2, YAE1, WDR13, PELO, IL23R, SPON1, CHML, DMKN, PPWD1, EIF4A2, VMA12, FBXO38, STK17A, RBM25, LOXL4, ZNF84, UBXN8, RPL23A, ADAMTSL1, NUCLEOLIN, SDCBP, NBEA, MT-ND3, SLC34A2, SYTL5, POLQ, DCAF17, ITGB5, DEPP1, IPO4, FAAH, AMMECR1L, EXOC8, NGFR, FBXW8, CIP2A, CBR1, SLC38A6, RALB, SYNJ2, PLAG1, OSBPL5, CHRNA5, RBM4B, RAB3IL1, PAN2, RSRC1, SUSD3, SLC45A2, BAZ2A, SUCLG2, NAPB, SPATA46, PRKCI, HSPH1, INTS9, SCAF8, PLCXD2, TLR7, GNPTAB, SYNCRIP, HSPB9, TMEM215, TADA2A, GRID1, EFR3B, SCHIP1, ZHX3, GJC1, UBE2T, OBI1, ATP6V0A2, SH3RF3, CARNMT1, SINHCAF, DTNBP1, ITPR1, ACYP2, ANKRD63, SOCS4, AKTIP, PHACTR2, CYBRD1, HDAC6, VCF1, GUK1, TNFRSF12A, MORN4, DGCR6L, TOR1AIP2, TBC1D10A, FAM120B, ZNF512, ZNF197, TRMT11, ZDHHC12, ZNF668, RRM2B, JUN, BTG4, SBSN, SNRPB, PSTPIP2, RIPK2, GHSR, GRAMD1B, TTBK2, ELOVL7, NDUFA9

Column: 41598_2022_10435_MOESM3_ESM.xlsx-darkolivegreen-Details_of_the_hub_genes_within_the_darkolivegreen_module_significantly_associated_with_MFP
Caption: 0.74 and yellow (r = 0.75) modules are significantly positively correlated with MFP (Fig. **2**)  Supplementary Table 2
Genes (69): GINS3, NDUFS6, KLHL42, TTC28, TNS1, SRGN, GAPVD1, SCCPDH, MRPS24, MIDEAS, GBP2, RABGAP1, SLC16A7, CDC25A, MTM1, ELK3, STXBP4, SLC25A26, GCN1, H2AC6, COTL1, ERH, GRIK2, XYLB, TENT5C, DYDC1, WDR91, UBE2B, FAM171B, COMMD2, PPIL6, SLC16A1, CD9, VAV2, SLC30A6, DNAJC10, ALYREF, PCYT1A, PARN, LCN2, TMEM151B, EGLN1, TBC1D15, CHKA, BAX, GIT1, PPRC1, ZBED3, NIPAL2, MRPL1, NKD2, PDZRN4, UNC5D, YIF1B, SSRP1, CPNE2, C6orf132, DDHD2, ZNF25, DMAC2, CAPN15, CUL1, PIK3R3, DYNC2I2, GFOD2, ZNF711, USP15, RTCB, MAGEF1
